Paper: PMC6348743
Gene lists read by software from the paper's tables and supplementary files (Rummagene). Names were converted to human gene symbols, whatever the organism studied; row order is not kept.

Column: jib-15-20180054.nxml--Gene_symbol
Caption: the 4 criteria. The top 10 of the most significant genes is listed in **Table 1**  Top 10 of the most significant genesIL1ACD40LGSTAT3IL15FASAPPTLR2C3IL13CXCL10
Genes (10): APP IL15 CD40LG CXCL10 STAT3 IL1A IL13 FAS TLR2 C3
